Source: Rummagene, which extracts columns of genes from supplementary tables. Genes are given as human symbols even where the study used another organism, and not in the table's order.

Genes (16): F2, F5, ACKR2, C4A, C6, ELSPBP1, F3, C2, F11, F10, C5, F12, NDUFA2, DIO3, MAB21L3, ARHGEF15
Column: pgen.1003187.s011.docx-0-Unnamed_1
Caption: residue preferences at the hotspot positions (Figure 3 and Figure S2, Tables S2 and **S3**)  Sequences of complementing members of a library from cassette mutagenesis at positions 30 and 61.(DOCX)  Click here for additional data file

Genes (7): SFXN1, GUCY2C, GGT1, GCG, MPG, TGM2, DOCK11
Column: pgen.1003187.s011.docx-0-Residue_30

Paper: PMC3536711
